Paper: PMC8896384
Gene lists read by software from the paper's tables and supplementary files (Rummagene). Names were converted to human gene symbols, whatever the organism studied; row order is not kept.

Column: 12957_2022_2538_MOESM3_ESM.docx-0-Table_S2_The_list_of_DE-miRNAs_and_DE-mRNAs_up-regulated_or_down-regulated_in_BLCA_1; 12957_2022_2538_MOESM4_ESM.docx-0-Table_S2_The_list_of_DE-miRNAs_and_DE-mRNAs_up-regulated_or_down-regulated_in_BLCA_1
Caption: according to the manufacturer’s protocol. The acquired RNA from each sample was lysed in **1**  Additional file 3: Table S1. The sequences of primers for candidate miRNAs and targeted mRNAs
Genes (70): ASPM AURKA AURKB BUB1 BUB1B CAMK2N1 CBLC CCNB1 CCNB2 CDC20 CDC7 CDK1 CDK18 CENPF CEP55 CHEK1 CKS2 DHCR7 DLGAP5 DTL DUS1L E2F3 EIF2AK1 EVPL EZH2 FABP6 FASN GFUS HIC2 HMGB3 IGFBP3 INPP4B JUP KIF11 KRT7 KRT8 LSR MAPK13 MARCKSL1 MCM7 MELK MKI67 NARF NCAPG NOTCH3 NUSAP1 PBK PCLAF PLK4 PLXNB1 PMM2 PRC1 PRR11 PTK6 RAB25 SCAP SEMA3F SIRT7 SMC4 SOX4 SPINT1 ST14 STAP2 STXBP2 TOP2A TPX2 TRAF4 TRIM24 TTK TYMS

Column: 12957_2022_2538_MOESM3_ESM.docx-0-Table_S2_The_list_of_DE-miRNAs_and_DE-mRNAs_up-regulated_or_down-regulated_in_BLCA_3; 12957_2022_2538_MOESM4_ESM.docx-0-Table_S2_The_list_of_DE-miRNAs_and_DE-mRNAs_up-regulated_or_down-regulated_in_BLCA_3
Caption: according to the manufacturer’s protocol. The acquired RNA from each sample was lysed in **1**  Additional file 3: Table S1. The sequences of primers for candidate miRNAs and targeted mRNAs
Genes (107): ABI3BP ACTN1 ADH1B ANGPTL2 ATP1A2 AXL BNC2 BOC C1S C7 CALD1 CASQ2 CAVIN1 CAVIN2 CELF2 CNTN1 COL14A1 COLEC12 COPZ2 CPXM2 CRTAP CYP2U1 CYYR1 DCHS1 DDR2 DENND5A DENND5B DIXDC1 DPT EPHA3 ERC1 FAM50B FAXDC2 FBLN5 FBXL7 FERMT2 FGL2 FHL1 FNBP1 FZD7 GPX3 HSPB6 ITM2A ITPR1 KCNJ8 KCNMB1 KCTD12 LAMA2 LAMB2 LMO3 LRCH2 LRRK2 LYVE1 MAMDC2 MAOB MAP1A MEF2C MEIS1 MFAP4 MSRB3 MYOM1 NAV3 NCAM1 NFIA NFIX NR3C2 NRP2 OAT PAMR1 PDGFRA PDK4 PDLIM3 PDZRN3 PKDCC PPP1R12B PRKCB PRRT2 PRUNE2 PTCH1 RGL1 RGS1 RGS2 RHOJ ROR1 RPS6KA2 SBSPON SGCA SLC16A4 SLC9A9 SOBP SORBS1 SORBS2 SPARCL1 SPEG SPON1 SRPX SSPN STXBP6 SYNM SYNPO2 SYT11 TGFBR2 THRA WLS ZCCHC24 ZFHX4 ZNF25

Column: 12957_2022_2538_MOESM5_ESM.docx-0-Table_S3_Pearson_s_correlation_analysis_of_miRNA-mRNA_networks_in_TCGA-BLCA_1
Caption: DE-mRNAs were verified in miRtarbase and Tarbase databases, and 11 miRNA-mRNA regulation pairs (miR-195-5p(down)/CDK1(up), miR-195-5p(down)/E2F**3**  Additional file 5: Table S3. Pearson's correlation analysis of miRNA-mRNA networks in TCGA-BLCA
Genes (7): CDK1 DENND5B E2F3 NCAM1 PPP1R12B PRUNE2 TGFBR2
